Gene lists read by software from the paper's tables and supplementary files (Rummagene). Names were converted to human gene symbols, whatever the organism studied; row order is not kept.

Genes (26): ADA2, AIRE, ARPC1B, ATM, BTK, C2, CTLA4, DCLRE1C, DOCK8, IFNAR1, IL2RG, KMT2D, LRBA, MVK, NFKB1, NFKB2, NLRP3, PIK3CD, PIK3R1, SAMD9, STING1, TNFAIP3, TTC7A, UNC13D, WAS, XIAP
Column: jhi_20260120_tables1.docx-0-Gene

Genes (28): ACTB, ADA, ATP6AP2, C6, CARD9, CD40LG, CHD7, CHFR, CSF2RA, CXCR4, CYBB, DNMT3B, FAS, FNIP1, FOXN1, FOXP3, HYOU1, IFNGR1, IL2RB, IL7R, IRAK4, JAK3, LAD1, LIG1, MAGT1, PRF1, PTEN, RAG2
Column: jhi_20260120_tables1.docx-0-Gene_1

Genes (23): MEFV, MTHFD1, MYSM1, NCF1, NFE2L2, NOD2, ORAI1, PLCG2, PNP, POLA1, RAC2, RORC, RUNX1, SAMD9L, SBDS, SH2D1A, SKIC2, SKIC3, SP110, SPINK5, TBX1, TNFRSF1A, ZNF341
Column: jhi_20260120_tables1.docx-0-Gene_2

Paper: PMC13629484
